Paper: PMC5501990
Source: Rummagene, which extracts columns of genes from supplementary tables. Genes are given as human symbols even where the study used another organism, and not in the table's order.

Column: v1.xml-Table_3-IFTA_gene
Genes (22): CXCL6, ISG20, SLPI, CCL5, CXCL11, SERPINA3, CORO1A, ACKR1, LTF, EVI2B, AFM, ALB, CXCL9, JCHAIN, REG1A, CD2, GZMA, CPA3, CD52, IL7R, CXCL1, EGF
